Gene lists read by software from the paper's tables and supplementary files (Rummagene). Names were converted to human gene symbols, whatever the organism studied; row order is not kept.

Genes (6): CCL2, IL13, IL3, IL4, IL6, PTGS2
Column: ijms-16-02252.pdf-0-Genes

Paper: PMC4307361
